Source: Rummagene, which extracts columns of genes from supplementary tables. Genes are given as human symbols even where the study used another organism, and not in the table's order.

Genes (75): PER1, SSBP3, DMTN, LPIN2, BRD2, ATP6V0E2, ARAP1, STK10, FKBP5, TEF, HIGD1A, CDKL3, NR1D2, EEF2K, ORAI2, EGLN2, DTX3, KLF1, CSNK2A1, ACKR2, PLPPR3, CCNG2, STK35, EVPL, PDZD7, ATOSA, ASCC1, PNPLA8, CNPPD1, SLC35E4, PEX3, CCDC80, PPP1R14A, OSBP2, NFKBIA, CFAP263, ANAPC16, ANKRD52, OSBPL2, NR1D1, KLF9, ABCA1, ARL13B, AURKA, DDX5, CHRNB4, KLF13, FERMT3, FKBP2, MYH11, KEL, YBX1, CBX5, PRELID3A, FSCB, ANKRD34B, MTR, INPP5K, BCKDK, MTRR, STMN3, TAS1R3, HLF, CRY1, XPO7, NFE2, ELOVL4, RASGRF2, CKMT2, POLG2, TNFRSF21, WEE1, COPZ1, DDIT4, ACSL4
Column: 13567_2025_1605_MOESM4_ESM.xlsx-RBCs_with_dex_-Upregulated-Unnamed_3

Genes (6): SOCS3, KLF2, HERC3, SLAMF9, CD37, ZEB1
Column: 13567_2025_1605_MOESM9_ESM.xlsx-Whole_blood_4dpi_Downegulated-Unnamed_3

Paper: PMC12505585
